Source: Rummagene, which extracts columns of genes from supplementary tables. Genes are given as human symbols even where the study used another organism, and not in the table's order.

Genes (820): AARS1, AATF, ABCA3, ABCC1, ABCC2, ABCC3, ABCF2, ABHD12, ABHD2, ABTB3, ACO1, ACP7, ACSL3, ACTG1, ACTN1, ACTN4, ACTR1A, ACTR2, ACTR3, ACTR3C, ADAMTS18, ADAMTSL1, ADAR, ADCY3, ADH5, AHCYL1, AHNAK2, AIFM1, AKAP1, AKAP12, ALAS1, ALDH18A1, ALDH1A1, ALDH1B1, ALDH3A2, ALDH3B1, ALDH9A1, ALDOA, ALKBH5, AMIGO2, ANKRD52, ANLN, ANXA1, ANXA11, ANXA2, ANXA6, ANXA7, AP2A1, AP2B1, AP3D1, APEH, APEX1, APEX2, API5, APLP1, APLP2, APMAP, APP, APTX, ARFGAP1, ARHGAP35, ARHGEF1, ARNT, ASB13, ASPH, ATG16L1, ATIC, ATL1, ATP13A1, ATP1A1, ATP1B1, ATP2A2, ATP5F1A, ATP5F1C, ATP6AP1, ATRN, BAMBI, BCAM, BCL2L1, BCL9L, BICC1, BLMH, BNIP3L, BOP1, BRMS1, BTN1A1, BUB1, BZW2, C11orf68, CA12, CACYBP, CANX, CAP1, CAPN1, CAPRIN1, CARM1, CASK, CAST, CAT, CBR1, CBX1, CBX6, CCDC13, CCDC71, CCDC85B, CCNA2, CCNB2, CCND3, CCNG1, CCSER1, CCT2, CCT4, CCT5, CCT7, CD151, CD276, CD44, CD6, CDC25B, CDC42BPB, CDH1, CDR2L, CEBPB, CELSR1, CHMP1B, CKAP4, CLDN1, CLIP2, CLUH, CLYBL, CMIP, CNN2, CNN3, CNOT1, CNOT11, CNTN1, COG4, COL18A1, COL4A1, COL4A2, COL5A2, COLGALT1, COPA, COPB2, COPG1, COPS6, CORO1C, CPS1, CPT1A, CPTP, CRADD, CREB3L2, CRIM1, CSDE1, CSE1L, CSF2RA, CSNK2A3, CSTF2, CTC1, CTCF, CTNNA1, CTNNB1, CTSA, CUL1, CUX2, CXXC5, CYFIP1, CYP24A1, CYP2S1, DAG1, DAGLB, DAPK1, DARS1, DAW1, DBN1, DCAF7, DCBLD2, DCDC1, DCHS2, DDB1, DDIT4, DDX1, DDX21, DDX23, DDX24, DDX28, DERA, DGKD, DHCR24, DHRS7, DHX9, DIAPH1, DKK1, DLG5, DLST, DNAAF5, DNM1, DNM2, DOCK4, DPM1, DPYSL2, DSC3, DSE, DSG2, DSP, DYNC1H1, DYNC1I2, ECE1, EEF1A2, EFHD2, EFTUD2, EGFR, EHD2, EIF2S2, EIF3D, EIF3M, EIF4A3, EIF4G1, ELAC2, ELOVL5, ELOVL6, EML4, ENO1, ENO4, EPAS1, EPHB4, EPRS1, ERMP1, ERRFI1, EYA2, F2R, F8A1, FADD, FADS1, FAM120A, FARSA, FASN, FAT1, FBLN1, FBXO21, FCGR2A, FDXR, FGFR4, FH, FHOD1, FKBP10, FKBP9, FLII, FLNA, FLNB, FLOT2, FN1, FOSL2, FTSJ3, FUBP1, G6PD, GAA, GADD45B, GALNT13, GBE1, GCLM, GCN1, GCNT3, GDI2, GGNBP2, GHITM, GIT1, GJA1, GLOD4, GLUD1, GMPS, GNS, GOLGA5, GOLPH3, GOT1, GOT2, GPC1, GPCPD1, GPS1, GRIN2D, GRM5, GRN, GSPT1, GSR, GTF2E2, GTF2IRD1, GTF3C1, GUCY1A2, H2AC19, H2AX, H6PD, HACD3, HADHA, HCFC1, HEXB, HFM1, HIP1, HMGB1, HMOX1, HNRNPD, HNRNPU, HP1BP3, HSD17B11, HSD17B4, HSP90AB1, HSP90B1, HSPA4, HSPA5, HSPA8, HSPA9, HSPD1, HSPG2, HTRA1, HUWE1, HYOU1, IARS1, IARS2, ID1, ID3, IDH1, IDH3B, IDO1, IER5L, IFNGR1, IGF2R, IGFBP2, IGFBP3, IGFBP4, IGSF3, IK, IL12RB1, ILF3, ILRUN, IMMT, IMPA2, INCENP, INHBB, IPO9, IQGAP1, IQGAP2, IRF2BP1, IRF2BP2, IRF2BPL, ISYNA1, ITGB1, ITGB4, ITM2C, ITPR3, IWS1, JAGN1, JAK1, JUP, KAZN, KCNK10, KCTD16, KCTD3, KDM1A, KHDRBS1, KIAA0319L, KIAA1217, KIF20A, KIF3B, KIF4A, KIFC1, KLF13, KLHDC3, KLHL8, KPNA2, KPNB1, KRT18, KRT7, KRT8, KRT80, LAMB1, LAMB2, LAMC1, LAMP2, LARP1, LARP4, LAS1L, LASP1, LBR, LDHA, LGR4, LMNB1, LMO7, LPCAT1, LRP3, LRP5, LRPPRC, LRRC45, LRRFIP2, LRRK2, LTA4H, LTBP3, LYPLA2, MACROH2A2, MAGED1, MAGED2, MAGI2, MAP1B, MAP3K20, MAP4, MARCKS, MARCKSL1, MBOAT7, MCM2, MCM3, MCM4, MCM5, MCRS1, MCU, MEGF8, MET, METTL13, MID1, MINK1, MKI67, MLPH, MMADHC, MME, MMP15, MMS19, MOGS, MORC4, MORF4L1, MPC2, MPZL1, MRC2, MRPL18, MRPL41, MRPL49, MRPS9, MSN, MTHFD1, MTHFD2, MTUS1, MTX2, MUC5AC, MUC5B, MYBBP1A, MYBL2, MYH10, MYH9, MYO10, MYO1B, MYO1E, MYOF, MYRF, NAMPT, NARS1, NAT10, NCAPD2, NCLN, NCOA3, NCOR2, NCSTN, NDRG1, NDST1, NDUFA1, NDUFS2, NEDD9, NELFB, NEO1, NFE2L1, NFIA, NHERF2, NIBAN2, NLN, NLRP12, NLRP9, NMT2, NNMT, NOC2L, NOC4L, NOL7, NOLC1, NOMO1, NOMO2, NOMO3, NOTCH3, NPTN, NR5A2, NRBP1, NRCAM, NRDC, NRP1, NSMCE2, NUCB2, NUDC, NUDCD3, NUMA1, NUP205, NUP210, NXN, NXT1, OGDH, OS9, OSBP, OTULINL, P3H4, PACSIN3, PAICS, PAK5, PAPSS1, PAQR4, PARD3, PARP1, PARP4, PAX5, PCBP1, PCGF6, PCIF1, PCNA, PDCD6IP, PDE4D, PDHA1, PDIA3, PDIA4, PDXK, PDZD8, PEPD, PFKFB3, PFKL, PGAM1, PGD, PGK1, PGM1, PGRMC1, PGRMC2, PIEZO1, PIGS, PIK3C2B, PKD1L2, PKDCC, PKM, PKN1, PKP3, PLA2G4A, PLCB3, PLD1, PLEC, PLOD1, PLS3, PLXND1, PNMA2, POFUT1, POLR1A, POLRMT, POMZP3, POR, PPCDC, PPP1CC, PPP1R9B, PPP2R1A, PPP2R5D, PPP3CA, PPP5C, PPT1, PRAG1, PRAME, PRC1, PREB, PRKCA, PRKCSH, PRKDC, PRKN, PRMT2IP, PRPF19, PRPF6, PRSS16, PSAP, PSAT1, PSKH1, PSMB1, PSMC2, PSMD1, PSMD7, PTGFRN, PTGS2, PTOV1, PTP4A2, PTPN1, PTPN9, PTPRF, PTPRS, PTPRU, PTTG1IP, PWP1, PYGB, PYGL, QSOX1, QSOX2, RAB11A, RAB1A, RAB35, RAD23B, RAP1GAP, RARS1, RASSF2, RASSF7, RBM47, RC3H2, RCAN3, RCC2, RCSD1, REEP4, RETSAT, RHOG, RHOV, RNASE4, RNF20, RNF24, RNH1, RPA1, RPN1, RPN2, RPTOR, RRBP1, RRM1, RRM2, RSL24D1, RSPO3, RTCB, RTN3, RUNX1, RUSF1, RUVBL1, RYR3, SAPCD2, SART1, SCAND1, SCAND3, SCAP, SCD, SCO1, SCRN1, SCYL1, SDC1, SDHA, SDK2, SEC16A, SEC23B, SELENOO, SEPTIN9, SERBP1, SERPINB1, SERPINH1, SF3B1, SF3B2, SF3B3, SFPQ, SGCE, SH3BP4, SH3PXD2A, SH3PXD2B, SHMT2, SIPA1, SIPA1L3, SIRPA, SKAP1, SLC1A5, SLC25A13, SLC25A5, SLC27A2, SLC29A1, SLC38A10, SLC39A11, SLC39A14, SLC47A1, SLC71A2, SLC7A1, SLC7A14, SLC7A5, SLCO5A1, SMAD3, SMARCA1, SMARCB1, SMARCC1, SMARCC2, SMARCD1, SMC1A, SMIM13, SNAPC1, SNRNP200, SPDEF, SPICE1, SPR, SPRYD3, SPSB1, SPTBN1, SQLE, SRC, SREBF1, SREBF2, SRI, SRPRA, SSRP1, STARD7, STAT1, STAT3, STAU1, STIP1, STOML2, STT3B, SUPT16H, SUPT6H, SURF4, SUSD2, TACC3, TANGO6, TARS1, TBC1D10A, TBCD, TCOF1, TEAD4, TENT2, TET1, TFG, TFRC, TGFBI, TGFBR2, TGOLN2, THEM6, THOC3, THRAP3, THSD4, TIMELESS, TJP1, TKT, TM9SF3, TM9SF4, TMC3, TMEM109, TMEM115, TMEM123, TMEM140, TMEM214, TMEM250, TMEM79, TMOD3, TNFAIP6, TNFRSF1A, TNPO3, TNRC18, TNS3, TOB1, TOMM70, TOP2A, TPM3, TPM4, TPX2, TRIM47, TRIP13, TRPC4AP, TRPM2, TSEN34, TSNAXIP1, TSPAN14, TTC7A, TTI1, TTYH3, TUBA4A, TUBB, TUBB4A, TXNRD1, TYMS, TYSND1, UBA1, UBE2T, UBQLN1, UGDH, UNC119B, UNC45A, UNC93B1, UPF2, UQCRC1, UQCRC2, USP10, USP7, UTP18, VAT1, VAT1L, VCL, VCP, VDAC3, VIM, VPS13B, VPS25, VWA1, WASHC5, WDR54, WDR59, WDR82, WDR87, WDR89, WDR93, WFS1, WIPF2, WWC1, WWOX, XPC, XPO7, XPOT, XRCC5, XRN2, XYLT2, YWHAB, YWHAQ, YWHAZ, ZC3H3, ZFAND3, ZMIZ1, ZMYM3, ZNF367, ZNF473, ZNF609, ZNF672, ZNRF3, ZSWIM7
Column: ppat.1010299.s005.xlsx-Fc_8_pval_0_05-gene_name
Caption: that were upregulated or downregulated (Log2 Fold-change >3, P-value <0.05) after H5N6 virus infection (**S1 Table**)  Differential cellular gene expression in uninfected cells and cells infected with H5N6 virus.(XLSX)  Click here for additional data file

Paper: PMC8849533
